Gene lists read by software from the paper's tables and supplementary files (Rummagene). Names were converted to human gene symbols, whatever the organism studied; row order is not kept.

Genes (9): AHI1, AMBRA1, CD86, CLEC16A, FAS, GATA3, IFIH1, MYC, TNFAIP3
Column: EMS211685.nxml-Table_1-Gene; EMS211685-supplement-Supplementary_Material.pdf-11-Gene

Genes (15): CCN4, CD247, EGR2, FCRL3, IKZF3, IL2, IL2RA, IRF4, LCLAT1, PTPN11, PTPN2, RAD51B, SH2B3, SUOX, ZBTB10
Column: EMS211685.nxml-Table_2-Gene

Genes (5): FCGR2B, INAVA, RUNX3, SANBR, TNFSF4
Column: EMS211685-supplement-Supplementary_Material.pdf-3-Gene

Genes (14): ANKRD55, CITED2, DTX2, EFEMP2, ELL2, FADS2, HDAC7, IKZF1, IRF5, POU2AF1, PRDM1, RUNX2, SH2B3, TNFSF8
Column: EMS211685-supplement-Supplementary_Material.pdf-4-IL1R2

Genes (14): CD247, FAS, FCGR3A, IKZF1, IKZF3, IL2RA, IRF4, POU2AF1, PTPN2, REL, TNFAIP3, TNFRSF13B, TNFSF12, TRAF3
Column: EMS211685-supplement-Supplementary_Material.pdf-9-Gene

Paper: PMC7618579
